Paper: PMC9334866
Gene lists read by software from the paper's tables and supplementary files (Rummagene). Names were converted to human gene symbols, whatever the organism studied; row order is not kept.

Column: fphar-13-861183.nxml--Genes
Caption: 2−ΔΔCT method. The sequences of the primers used in this study are shown in **Table 1**  Primers used in RT-qPCR detectionACANCOL2A1MMP3COX-2GAPDH
Genes (5): PTGS2 MMP3 COL2A1 ACAN GAPDH
